Gene lists read by software from the paper's tables and supplementary files (Rummagene). Names were converted to human gene symbols, whatever the organism studied; row order is not kept.

Genes (61): ACCS, ADAM15, AEBP1, AGMAT, ANKLE1, ARSA, C11orf21, C20orf204, CARMIL1, CCDC126, CD151, CHI3L2, CHURC1, CSTB, CYP4V2, DNAAF19, DNAJC15, DPYSL4, ERAP2, F13A1, FAM167A, FAM53A, FUT4, GNA12, GSTM1, IL19, INSL3, LDHC, LIAT1, METTL27, MXRA7, NME6, NMNAT3, NR2F6, NUDT2, OGDHL, OXTR, PARD6G, PEX6, PKHD1L1, PRPF6, RBMS2, SERPINB10, SIRAL2, SLFN5, SPRYD4, SYNGR1, SYNGR3, TEF, TIMM10, TLE6, TRIM47, TRIT1, TYW2, UGT2B17, ULK4, VLDLR, VSIR, WDR97, ZC2HC1A, ZNF266
Column: 41467_2019_13762_MOESM14_ESM.xlsx-Supplementary_Data_11-Unnamed_4; 41467_2019_13762_MOESM12_ESM.xlsx-Supplementary_Data_9-Unnamed_4
Caption: variance explained by the main effects of the interaction gene (Fig. 7; Supplementary Data **11**)  Supplementary Data 11

Genes (1893): AASDHPPT, ABCA6, ABCB9, ABHD13, ABHD14B, ABHD15, ABHD17B, ABI2, ABI3, ABTB2, ACAD11, ACAD9, ACADSB, ACAT2, ACD, ACKR3, ACOT2, ACOT7, ACTR1B, ACTR3B, ACYP1, ADARB2, ADAT2, ADGRE5, ADGRG5, ADK, ADM5, ADPRM, ADPRS, ADRM1, AFF1, AGPAT3, AGPAT4, AGPS, AGRN, AHCYL1, AIFM1, AIM2, AIMP2, AKAP1, AKAP13, AKAP7, AKAP8, AKIRIN2, AKR1A1, AKR7A2, ALAS1, ALDH2, ALDOA, ALKBH7, ALMS1, ALS2, ALYREF, ANAPC16, ANAPC4, ANG, ANGEL1, ANGPTL6, ANKRD10, ANKRD17, ANKRD28, ANKRD29, ANKZF1, ANXA2R, ANXA4, ANXA7, AP1B1, AP1M1, AP1S1, AP2B1, AP4B1, APEX2, APOL2, APP, APPBP2, APTX, AQP9, ARAP1, ARHGAP17, ARHGAP30, ARHGAP31, ARHGAP33, ARHGAP9, ARHGDIB, ARHGEF1, ARHGEF17, ARHGEF6, ARHGEF7, ARIH1, ARL2, ARL5B, ARMCX3, ARRB1, ARRB2, ARRDC1, ARRDC2, ARV1, ASAH1, ASAH2B, ASF1A, ASPHD2, ASPM, ATAD2, ATF3, ATG14, ATG16L2, ATG4A, ATG9A, ATMIN, ATOSA, ATOX1, ATP10D, ATP11C, ATP1A1, ATP1B1, ATP2C1, ATP5F1E, ATP5IF1, ATP5ME, ATP5MG, ATP5MJ, ATP5PF, ATP6V0A1, ATP6V1C1, ATPAF1, ATPSCKMT, ATR, AUP1, AURKA, AZIN1, B3GALT6, B4GAT1, BANP, BCAR1, BCAT1, BCCIP, BCL2L15, BCL7C, BCO1, BCOR, BEND4, BEST1, BET1, BHLHE22, BID, BLCAP, BLK, BLOC1S2, BLOC1S6, BLVRB, BMAL2, BMS1, BORCS6, BPNT1, BPNT2, BPTF, BRD3OS, BRIX1, BTBD2, BTBD3, BTG3, BTLA, BTN2A1, BTN3A1, BTN3A3, BUB3, BYSL, BZW1, C11orf68, C12orf57, C12orf60, C18orf54, C19orf44, C19orf53, C1GALT1C1, C1QBP, C1orf174, C1orf35, C21orf58, C2orf69, C2orf92, C3orf18, CA2, CAB39, CACNB3, CAD, CALCOCO1, CALCOCO2, CAMK2D, CAMK2G, CAMKK2, CAPN2, CAPS, CARD14, CARMIL1, CASP7, CAST, CAT, CBFA2T2, CBL, CBX5, CBX7, CCDC107, CCDC110, CCDC14, CCDC142, CCDC167, CCDC18, CCDC198, CCDC24, CCDC28B, CCDC85B, CCDC88B, CCDC88C, CCNA2, CCND1, CCND3, CCNE1, CCNI2, CCNL1, CCNT1, CCNYL1, CCR7, CCRL2, CCT4, CCT5, CD164, CD244, CD274, CD300A, CD37, CD38, CD40, CD46, CD52, CD74, CD79B, CD82, CD83, CD96, CDC16, CDC25B, CDC25C, CDC42BPA, CDC42EP2, CDC42EP4, CDC42SE2, CDC50A, CDC6, CDCA3, CDCA5, CDK10, CDK13, CDK17, CDK2, CDK5R1, CDK5RAP3, CDKN1A, CDKN2C, CDKN2D, CDKN3, CDT1, CEMIP2, CENPP, CENPQ, CENPV, CENPW, CENPX, CEP135, CEP19, CEP55, CERT1, CFAP68, CFAP73, CHAC2, CHD1, CHD6, CHIC1, CHL1, CHLSN, CHMP2A, CHMP4B, CHSY1, CIAO2A, CIITA, CILK1, CISH, CKAP2, CKLF, CLCN6, CLCN7, CLDN15, CLDN20, CLEC2D, CLIP2, CLK4, CLSTN1, CLTB, CLUL1, CLYBL, CMPK2, CNKSR3, CNN3, CNNM4, CNST, COA3, COA7, COG2, COG7, COLQ, COMMD1, COMMD10, COMMD4, COMMD8, COPG1, COPRS, COQ3, COQ8B, CORO1B, CORO6, COX14, COX20, COX6B1, CPEB3, CPM, CPSF1, CPXM1, CRB3, CRIM1, CRYBG3, CSE1L, CSNK1D, CSNK1E, CSNK2A3, CSRNP1, CSTF1, CSTF2, CTC1, CTIF, CTNNAL1, CTR9, CTTN, CUEDC2, CUL4A, CWC22, CXorf38, CYB5R3, CYBC1, CYP2R1, CYP2U1, CYRIB, CYS1, CYTH2, CZIB, DAZAP2, DBF4, DBF4B, DBNDD1, DBNL, DCLRE1B, DCPH1, DCTN1, DDB1, DDB2, DDHD2, DDI2, DDX17, DDX28, DDX42, DDX60, DDX60L, DELE1, DENND1B, DEPDC1B, DESI2, DFFA, DGKE, DHRS12, DHRS7B, DHX29, DHX34, DHX37, DHX57, DHX58, DIAPH3, DIP2A, DLAT, DLGAP4, DLGAP5, DMAC1, DMPK, DNAH1, DNAJB5, DNAJC17, DNAJC18, DNAJC2, DNHD1, DOCK11, DPAGT1, DPH2, DPM1, DPM3, DR1, DRC4, DTNBP1, DTX3, DUSP10, DUT, DYNC1LI2, DYNC2I1, DYRK1B, DZANK1, E2F2, E4F1, EAF2, EBF1, EBI3, EBP, ECHDC1, ECI2, EDRF1, EED, EIF1AX, EIF2AK1, EIF2AK2, EIF2B3, EIF2S2, EIF3J, EIF3M, EIF4G1, EIF4G2, EIF5, EIF5B, EIF6, ELF1, ELF4, ELP6, EMC2, EMC8, EME2, EMG1, EMID1, EMILIN2, EML2, ENDOD1, ENDOG, ENO3, EOGT, EP300, EPB41, EPB41L5, EPDR1, EPG5, EPSTI1, ERAL1, ERCC5, ERCC6L, ERI3, ERICH1, ERLEC1, ERO1B, ESAM, ESCO1, ESCO2, ETFB, ETNK1, ETV3, ETV4, EVA1B, EVI2A, EXO5, EXOC8, EXOSC2, EXOSC3, EZH1, EZH2, F12, F13A1, F2RL3, FAABTP, FAAP20, FAF2, FAIM, FAM107B, FAM114A2, FAM168A, FAM174B, FAM193B, FAM199X, FAM217B, FAM221A, FANCB, FANCE, FANCG, FAR2, FARS2, FASTKD2, FBL, FBLN5, FBN1, FBXO10, FBXO11, FBXO30, FBXO5, FBXW7, FBXW9, FCHO1, FCMR, FCRLB, FEM1C, FGD2, FGD3, FGF11, FGFR4, FGL2, FHIP2A, FHIP2B, FIG4, FIP1L1, FKBP3, FKBP4, FLI1, FLNA, FNDC3B, FOXK1, FOXK2, FOXRED2, FSAF1, FSCN1, FTSJ1, FUNDC1, FUOM, FUT4, FXN, FXYD2, FZD1, FZD5, GADD45B, GAK, GALK1, GALK2, GALNT10, GALT, GAPT, GAR1, GATA3, GATAD2A, GATB, GBP1, GBP3, GCC1, GCHFR, GCNT1, GDI1, GEMIN6, GFPT1, GGA1, GGA3, GGCX, GGH, GHITM, GIMAP1, GLDC, GLRX2, GLRX3, GLT8D1, GMFG, GMNN, GMPR, GMPR2, GNA15, GNAI3, GNAL, GNPNAT1, GOLGA1, GOLT1B, GOPC, GOSR2, GP1BA, GPATCH8, GPBP1, GPI, GPN2, GPR108, GPR155, GPR180, GPR68, GPS1, GRAMD1A, GRIPAP1, GRK5, GRN, GRWD1, GSAP, GSE1, GSN, GSPT2, GSS, GSTP1, GSTZ1, GTF2F2, GTF3C4, GTPBP4, GUCY1B1, H1-2, H2AZ2, HAAO, HACD3, HAUS8, HBEGF, HDAC1, HDDC2, HDDC3, HEATR3, HELZ2, HENMT1, HERC6, HERPUD1, HERPUD2, HES1, HES6, HEXB, HEXIM2, HEY1, HGD, HGS, HIGD2A, HINFP, HIPK2, HIVEP1, HJURP, HMBOX1, HMCES, HMGB1, HMGB2, HMMR, HNRNPA2B1, HNRNPC, HNRNPF, HNRNPH1, HNRNPH2, HNRNPH3, HNRNPM, HNRNPU, HNRNPUL2, HOOK1, HOXB2, HPCAL1, HPS1, HPS4, HS1BP3, HSD11B1L, HSD17B10, HSD17B14, HSD17B4, HSH2D, HSPA13, HSPA4, HSPD1, HSPH1, HTATSF1, HUWE1, HYLS1, IDH2, IDH3B, IDS, IER5, IFFO1, IFFO2, IFI44, IFI44L, IFIH1, IFIT2, IFIT3, IFIT5, IFITM2, IFT20, IGHMBP2, IGIP, IKZF1, IKZF2, IKZF3, IL10RA, IL10RB, IL15, IL15RA, IL18BP, IL1RAP, IL2RB, ILF3, ILRUN, IMP4, ING3, ING4, INKA2, INO80, INO80D, INPP5A, INPP5B, INPP5E, INTS13, INTS14, INTS6, IP6K1, IQCC, IQCK, IQSEC1, IQUB, IRAK2, IRAK3, IRF2, IRF2BPL, IRS1, ISOC1, ISYNA1, ITGAE, ITGAL, ITM2A, ITPR2, ITPRID2, ITPRIP, IZUMO4, JDP2, JMJD7-PLA2G4B, JMY, KAT2A, KAT6A, KAT6B, KAT8, KCNIP4, KCNK6, KCNN4, KCTD5, KDM4B, KDM6B, KDSR, KIAA1217, KIF11, KIF18A, KIF18B, KIF21B, KIF2C, KIF3B, KIF5B, KLF10, KLF6, KLHDC3, KLHL17, KMT2C, KRCC1, KYAT1, KYAT3, KYNU, LAMP2, LAMTOR1, LAMTOR2, LAMTOR3, LAMTOR4, LAPTM5, LARP7, LAT2, LAX1, LCLAT1, LEO1, LETMD1, LFNG, LGALSL, LIG3, LITAF, LMTK3, LNPEP, LNX2, LONP1, LPAR2, LPAR3, LRCH1, LRFN1, LRP2BP, LRRC20, LRRC40, LRRC51, LRRC75B, LRRC8A, LRSAM1, LSM10, LSM3, LSM4, LSM5, LSM6, LSM8, LTN1, LUC7L, LUC7L3, LY86, LY9, LYAR, LYPD5, LYRM4, LYRM7, LYSMD2, MACO1, MAD1L1, MADD, MAGED1, MALT1, MAN1A1, MANEA, MAP1S, MAP2K2, MAP3K1, MAP3K13, MAP3K2, MAP3K20, MAP3K3, MAPK8IP3, MAPKAP1, MARCHF3, MARCHF9, MARCKSL1, MARK3, MAST3, MAVS, MAX, MBD5, MBLAC1, MBNL2, MBNL3, MBTPS2, MCL1, MCM10, MCM3, MCM4, MCM7, MCMBP, MCOLN1, MCTP1, MCTP2, MCU, MDFIC, MDGA1, MEA1, MECP2, MECR, MED21, MED7, MED8, MEF2A, MEGF8, MEGF9, MEI1, MELTF, METTL13, METTL4, METTL8, MFAP1, MFHAS1, MFN2, MFSD8, MGAT2, MGAT3, MIA3, MICAL1, MID1IP1, MIDEAS, MIF4GD, MINAR1, MIPEP, MIS18A, MKNK2, MLF2, MLST8, MLX, MMAB, MMD, MMGT1, MMP15, MND1, MNX1, MOB2, MOB3A, MORF4L1, MPHOSPH10, MPLKIP, MRFAP1L1, MRFAP1L2, MRM2, MRM3, MRPL11, MRPL13, MRPL14, MRPL15, MRPL16, MRPL17, MRPL18, MRPL19, MRPL20, MRPL21, MRPL22, MRPL24, MRPL27, MRPL3, MRPL34, MRPL35, MRPL40, MRPL46, MRPL47, MRPL58, MRPS12, MRPS15, MRPS2, MRPS27, MRPS31, MRPS34, MRPS6, MRPS9, MSH2, MSI2, MSL3, MSMO1, MSRB1, MSS51, MSX1, MTA2, MTCH2, MTERF3, MTF1, MTIF2, MTLN, MTMR11, MTTP, MVP, MYH9, MYO18A, MYO6, MYO9A, N4BP1, N4BP2L1, NAA10, NAA30, NAA35, NAALADL1, NACC2, NAF1, NAIF1, NANP, NARS1, NAT14, NAT9, NAXE, NBAS, NCAPD2, NCAPG, NCK2, NCKAP5L, NCLN, NCOA2, NCOA5, NDC80, NDUFA12, NDUFA13, NDUFA8, NDUFAF2, NDUFAF6, NDUFAF8, NDUFB1, NDUFB3, NDUFB4, NDUFS1, NDUFS5, NEIL1, NEK11, NEK2, NEK6, NELFA, NENF, NET1, NETO1, NEURL3, NEUROG2, NFIL3, NFX1, NFYB, NGLY1, NID1, NINJ1, NIPA2, NKAP, NKTR, NLRC3, NME1, NME3, NME9, NNT, NOD2, NOL7, NOP10, NOP53, NOP9, NOPCHAP1, NOTCH1, NPHP4, NPM3, NPRL3, NR1H2, NRAS, NSMCE1, NT5E, NTAQ1, NTRK2, NUCLEOLIN, NUDCD2, NUDT1, NUDT15, NUDT2, NUDT22, NUDT7, NUDT9, NUF2, NUFIP2, NUMB, NUP155, NUP58, NUP98, NUS1, NXF1, OAS1, OAS2, OAS3, OCRL, OGT, OPA3, ORC5, ORMDL2, OSBPL3, OSBPL7, OTUB1, OTUD1, OTUD3, OTUD6B, OVGP1, OXER1, OXSM, P3H1, PABPC1L, PABPC3, PAF1, PAFAH1B3, PAICS, PAIP2, PAK1IP1, PAK2, PANK1, PAQR6, PARD3, PARL, PARP14, PARP2, PARP3, PARPBP, PARS2, PARVB, PBRM1, PCED1A, PCIF1, PCLAF, PCMT1, PCMTD1, PCYOX1L, PDCD2L, PDE4B, PDE8A, PDGFB, PDIA4, PDLIM1, PDLIM5, PDP1, PDSS1, PEPD, PER1, PEX14, PFKL, PGLS, PGPEP1, PHACTR4, PHB1, PHB2, PHF14, PHF23, PHF6, PHIP, PHLPP1, PI4K2A, PIDD1, PIF1, PIGF, PIGK, PIGN, PIGQ, PIGV, PIH1D1, PIK3R1, PIK3R5, PIM1, PIM2, PIN4, PITPNC1, PKIG, PLA1A, PLA2G6, PLAAT4, PLAGL1, PLCD3, PLCG2, PLD1, PLEC, PLEK, PLEKHB2, PLEKHG2, PLEKHG7, PLEKHH3, PLEKHM2, PLIN2, PLK1, PLSCR1, PLXNB2, PMAIP1, PNPLA7, POFUT2, POLA2, POLB, POLD1, POLD2, POLD4, POLE2, POLH, POLR1F, POLR2I, POLR3E, POLR3GL, POLR3K, POMT1, POP4, POP5, POP7, POU2F2, PPARD, PPFIA4, PPFIBP2, PPIA, PPIH, PPM1B, PPM1F, PPM1G, PPP1R15B, PPP1R26, PPP1R3E, PPP2CA, PPP2CB, PPP3CA, PPP4R1, PPP6C, PPT1, PRDM1, PRDX5, PRDX6, PRG4, PRICKLE3, PRMT3, PRMT6, PRNP, PROCA1, PRP4K, PRPF18, PRPF19, PRPF38A, PRPF38B, PRPF40B, PRPS2, PRPSAP1, PRR11, PRR7, PRRG4, PRXL2C, PSD4, PSMA2, PSMB2, PSMB4, PSMC4, PSMC5, PSME4, PSMG4, PSPC1, PSRC1, PTAFR, PTCD2, PTGES2, PTK2B, PTOV1, PTPN2, PTPN6, PTRH2, PURA, PURB, PUS1, PUSL1, PWWP2A, PWWP2B, PWWP3A, PYROXD1, QKI, QPRT, QSOX2, RAB11FIP2, RAB11FIP4, RAB12, RAB20, RAB21, RAB24, RAB30, RAB33A, RAB9A, RAB9B, RAD23A, RAD51, RAI1, RALGAPA2, RALGPS1, RALGPS2, RAN, RANBP2, RAP2A, RAP2C, RAPGEF2, RAPGEF5, RARA, RARS1, RB1, RBBP5, RBBP6, RBBP8, RBCK1, RBL2, RBM14, RBM18, RBM28, RBM4, RCBTB1, RCCD1, RDH10, RDH14, RELCH, RENBP, RERE, RETREG3, REXO1, REXO2, RFC3, RFC4, RFESD, RFK, RFNG, RFX2, RFXANK, RGCC, RGS10, RGS19, RHBDF2, RHOB, RHOBTB2, RHOC, RHOQ, RHPN1, RHPN2, RIC1, RIC8B, RIMS3, RIOK1, RIOK3, RIOX2, RIPOR1, RIPPLY3, RMC1, RMI1, RNASEH2B, RNASEL, RNASET2, RNF122, RNF135, RNF169, RNF187, RNF213, RNF220, RNF38, RNF44, RNF6, RNLS, RNPC3, RO60, ROGDI, RP9, RPAIN, RPL21, RPL27A, RPL29, RPL34, RPL37, RPL37A, RPL41, RPL5, RPL6, RPL7A, RPP25L, RPP38, RPS11, RPS13, RPS24, RPS6KA2, RPS6KA3, RPS6KB2, RPS6KC1, RPS8, RPSA, RRAGA, RRAS, RRP36, RSAD2, RSPH9, RTKN, RTL10, RTL8A, RTN2, RTN3, RUBCN, RUBCNL, RUNX1, RUNX3, RYBP, RYK, S100A4, S100A6, SAA1, SAC3D1, SACK1D, SAMD10, SAMD11, SAMD4B, SAMD9, SAMD9L, SAP30L, SASH1, SASS6, SCAMP4, SCARB1, SCIMP, SCML1, SDHAF1, SDHAF2, SDHAF3, SEC14L1, SEC24A, SEC31B, SEC63, SEH1L, SELENOF, SELENOO, SEM1, SEMA4C, SEMA7A, SENP7, SENP8, SEPSECS, SEPTIN8, SERF2, SERINC1, SERINC2, SERPINI1, SETBP1, SETDB1, SETDB2, SF3B1, SFI1, SGMS1, SGMS2, SGPP2, SH2B1, SH2D5, SH3BP1, SH3GL1, SH3PXD2A, SH3RF3, SH3YL1, SHANK2, SHFL, SHMT1, SIDT1, SIDT2, SIN3B, SIRAL2, SIVA1, SKIC8, SLAMF1, SLAMF7, SLC10A7, SLC12A2, SLC12A6, SLC16A13, SLC16A3, SLC16A5, SLC25A1, SLC25A10, SLC25A11, SLC25A16, SLC25A17, SLC25A22, SLC25A28, SLC25A39, SLC25A4, SLC26A2, SLC26A6, SLC27A1, SLC27A5, SLC2A6, SLC35E4, SLC37A1, SLC38A2, SLC39A3, SLC41A3, SLC44A2, SLC45A3, SLC46A3, SLC49A4, SLC50A1, SLC5A3, SLC68A1, SLCO5A1, SLK, SLTM, SLX4, SMAD7, SMAD9, SMAP1, SMARCA4, SMC2, SMCO4, SMIM12, SMIM13, SMIM19, SNAI3, SNAP29, SNAPC4, SNAPC5, SNAPIN, SNF8, SNIP1, SNN, SNRNP25, SNRNP35, SNRPA, SNRPD1, SNRPD2, SNU13, SNX10, SNX11, SNX17, SNX2, SNX24, SNX4, SOCS4, SOCS5, SON, SORBS3, SORL1, SOX9, SP140, SPAG1, SPATA13, SPATA2, SPATS2L, SPCS3, SPDYA, SPG7, SPIN3, SPINT1, SPRY1, SPRY2, SPRY4, SPTSSA, SREBF2, SREK1, SRFBP1, SRR, SRSF3, SRSF5, SRSF7, SS18, SSH1, SSR1, SSR2, SSRP1, ST3GAL1, ST3GAL2, ST6GAL1, ST7, ST8SIA4, ST8SIA5, STAMBPL1, STAP1, STARD13, STAT1, STAT2, STEAP3, STIM1, STK10, STK16, STK36, STMN1, STOML2, STRN, STX16, STX1A, STX2, STX3, STXBP2, STXBP5, SUCLA2, SUCLG1, SUGP2, SUN1, SUPT4H1, SURF2, SURF6, SWI5, SWT1, SYBU, SYNGR1, SYNM, SYPL1, TADA3, TAF1A, TAF5, TAFAZZIN, TAOK3, TAPT1, TATDN3, TAX1BP3, TBC1D10C, TBC1D17, TBC1D22B, TBC1D9, TBX19, TCIRG1, TCTA, TCTN3, TDP2, TEFM, TESK2, TEX30, TEX9, TFAP4, TFB1M, TFB2M, TFEB, TGFB1I1, TGFBR3, TGFBRAP1, TGS1, THAP1, THEM6, THOC1, THRAP3, THSD1, THUMPD2, THYN1, TIA1, TIAL1, TICAM1, TICRR, TIGAR, TIMELESS, TIMM10, TIMM21, TIMM8B, TIPIN, TJAP1, TJP2, TKFC, TLCD1, TLR1, TM7SF2, TM9SF2, TM9SF3, TMA16, TMCC3, TMED7, TMED8, TMEM117, TMEM123, TMEM126B, TMEM134, TMEM138, TMEM140, TMEM141, TMEM143, TMEM150A, TMEM167A, TMEM177, TMEM181, TMEM184C, TMEM186, TMEM209, TMEM219, TMEM268, TMEM38A, TMEM39A, TMEM43, TMEM64, TMEM68, TMEM80, TMEM81, TMEM86B, TMEM8B, TMEM91, TMOD1, TMUB2, TMX4, TNFAIP8, TNFRSF11A, TNFRSF13B, TNFRSF17, TNFRSF9, TNFSF10, TNFSF12, TNFSF13B, TNIK, TNK2, TOP1, TOP6BL, TOR1AIP2, TP53I3, TPD52, TPMT, TPRKB, TPST1, TPT1, TRAF5, TRAK1, TRAM2, TRANK1, TRAPPC2L, TRAPPC6A, TRAPPC8, TRDMT1, TRERF1, TRIAP1, TRIM13, TRIM21, TRIM22, TRIM33, TRIM38, TRIM44, TRIM46, TRIM47, TRIM56, TRIM65, TRIO, TRIP13, TRIP4, TRIP6, TRIR, TRMT1, TRMT5, TRNT1, TRPS1, TRPV2, TRUB1, TSC22D2, TSC22D3, TSEN15, TSNAX, TSPAN33, TSPAN4, TSPO, TSPYL5, TSSC4, TSTD1, TTC1, TTC7A, TTC9, TTK, TTYH3, TUBB4B, TUBG1, TUG1, TULP4, TUT7, TXN2, TXNDC12, TXNDC17, TXNDC5, TXNDC9, TYK2, TYSND1, UAP1L1, UBA1, UBA52, UBA7, UBALD1, UBAP1, UBE2D2, UBE2D4, UBE2E1, UBE2E2, UBE2J1, UBE2K, UBE2L6, UBE2T, UBE3D, UBIAD1, UBL7, UBN1, UBN2, UBQLN1, UBXN1, UBXN4, UCHL5, UCN, UGP2, UHMK1, UNC119B, UNC13D, UNK, UPF1, UQCR10, UQCRB, USF2, USP14, USP16, USP22, USP25, USP38, USP6NL, UTP11, UTP3, UTRN, UVSSA, UXT, VAMP1, VAMP5, VBP1, VCPIP1, VIM, VLDLR, VNN2, VPS13C, VPS25, VPS36, VPS41, VPS4B, VPS54, VSTM4, VTA1, VWCE, WASHC2C, WASHC4, WBP1L, WDR13, WDR18, WDR24, WDR4, WDR44, WDR45B, WDR59, WDR73, WDR97, WIPF1, WNT10A, WRN, WSB1, XAF1, XPO4, XPR1, XRCC5, XRN1, XYLB, XYLT1, YAE1, YIPF5, YJU2B, YLPM1, YME1L1, YPEL3, YRDC, YWHAG, YWHAZ, ZBED4, ZBED5, ZBED8, ZBTB33, ZBTB34, ZBTB38, ZBTB39, ZBTB41, ZBTB42, ZBTB45, ZBTB5, ZC3H12A, ZC3H12B, ZC3H12D, ZC3H18, ZC3HAV1L, ZC3HC1, ZCCHC17, ZCCHC18, ZCWPW2, ZDHHC13, ZDHHC2, ZDHHC8, ZFAND3, ZFAT, ZFP3, ZHX2, ZMAT3, ZMAT5, ZMIZ2, ZMPSTE24, ZMYND11, ZNF101, ZNF106, ZNF134, ZNF181, ZNF214, ZNF215, ZNF22, ZNF225, ZNF232, ZNF239, ZNF256, ZNF266, ZNF280C, ZNF280D, ZNF283, ZNF292, ZNF30, ZNF316, ZNF32, ZNF333, ZNF350, ZNF354C, ZNF404, ZNF407, ZNF41, ZNF418, ZNF432, ZNF441, ZNF444, ZNF446, ZNF507, ZNF524, ZNF543, ZNF57, ZNF579, ZNF580, ZNF581, ZNF585A, ZNF597, ZNF598, ZNF606, ZNF616, ZNF629, ZNF646, ZNF687, ZNF692, ZNF699, ZNF700, ZNF74, ZNF740, ZNF75A, ZNF75D, ZNF772, ZNF789, ZNF792, ZNF800, ZNF827, ZNF830, ZNF831, ZNF878, ZSCAN16, ZSCAN21, ZSWIM8, ZW10, ZWILCH, ZWINT, ZXDA
Column: 41467_2019_13762_MOESM14_ESM.xlsx-Supplementary_Data_11-Unnamed_5; 41467_2019_13762_MOESM12_ESM.xlsx-Supplementary_Data_9-Unnamed_5
Caption: variance explained by the main effects of the interaction gene (Fig. 7; Supplementary Data **11**)  Supplementary Data 11

Genes (248): ABHD12, ACCS, ADAM15, ADAP1, AEBP1, AGA, AGMAT, AHI1, AMACR, ANAPC13, ANKLE1, ANKS6, ANXA5, APOBEC3B, ARHGAP24, ARSA, ATP6V1E2, B3GALNT1, B4GALT1, BBS2, BIN1, BLK, BORCS7, BTN3A2, C11orf21, C17orf75, C20orf204, CACNB3, CARMIL1, CBLN3, CCDC126, CCDC134, CCDC32, CD151, CDC16, CDK10, CENPK, CEP19, CEP89, CHI3L2, CHPT1, CHURC1, CLHC1, COA1, CRYBG1, CRYZ, CSTB, CTH, CTNNAL1, CYBRD1, CYP4V2, DAP, DCAF4, DDX59, DELE1, DENND2D, DGKQ, DHRS1, DHX32, DHX58, DNAAF19, DNAJC15, DNAJC21, DPYSL4, DTD1, EAF2, ECHDC3, EIF2B2, ENTPD1, EPHX2, ERAP1, ERAP2, F13A1, FAHD1, FAM167A, FAM53A, FCRLA, FGFRL1, FHL3, FN3KRP, FOXRED1, FTSJ3, FUT4, GAA, GATB, GCAT, GDPD5, GIMAP8, GJC1, GNA12, GPR108, GPR63, GSDME, GSKIP, GSTM1, GSTM4, HAGH, HEATR6, HERC1, HIBADH, HIGD2A, HMSD, HSBP1L1, HSD17B12, IGFLR1, IL12A, IL19, IL32, INSL3, KDELR2, KLK1, LDHC, LHPP, LIAT1, LRRC61, LY86, MAN2B2, MCM8, MCOLN2, METTL27, MFSD6, MGME1, MGMT, MINDY4, MMUT, MRPL14, MXRA7, NAAA, NDUFB1, NDUFS5, NELFCD, NIPAL2, NME6, NMNAT3, NMRK1, NR2F6, NT5C3B, NT5DC2, NT5E, NTAQ1, NTPCR, NUDT2, OGDHL, ORMDL3, OXTR, PACSIN2, PALD1, PARD6G, PARP15, PAX8, PCYOX1L, PEX6, PGM1, PHYH, PIP5K1C, PKHD1L1, PKN3, PLA2G4C, PLCB2, PLGRKT, PM20D2, PNP, POFUT3, POGLUT1, POLE4, POLR1E, PPP4R1, PRMT7, PRPF6, QDPR, QSOX1, RAB20, RAB31, RAD51C, RALB, RASGRP1, RBM43, RBMS2, RIBC2, RMI2, S1PR4, SAMD10, SEL1L3, SERPINB1, SERPINB10, SETD9, SFXN2, SIRAL2, SLAMF7, SLC18B1, SLC1A4, SLC27A5, SLC35A1, SLC39A11, SLC7A7, SLFN5, SMIM19, SPRYD4, SPTLC2, STARD5, SUMF1, SURF1, SYNGR1, SYNGR3, TAF1B, TAPBPL, TEF, TFB1M, TIMM10, TLE6, TLR1, TMEM106A, TMOD1, TMTC4, TRIM4, TRIM47, TRIM66, TRIT1, TSPAN10, TTC12, TTC32, TTC39B, TYW2, UBQLNL, UGT2B17, ULK4, UROS, VAMP5, VLDLR, VPS28, VSIR, WDR18, WDR97, WDSUB1, XRRA1, YBEY, YEATS4, ZC2HC1A, ZFAND2A, ZFYVE19, ZNF132, ZNF215, ZNF266, ZNF79, ZNF83, ZNF880, ZNHIT6, ZSWIM4
Column: 41467_2019_13762_MOESM4_ESM.xlsx-Supplementary_Data_1-Variance_eQTL_P_values_for_genes_with_reproducible_cis-regulatory_expression
Caption: in this analysis corresponds to a unique set of cis-genotypes we explored, using the LBC**1**  Supplementary Data 1

Genes (285): ABHD12, ACCS, ADAM15, ADAP1, AEBP1, AGA, AGMAT, AHI1, AKIP1, AMACR, ANAPC13, ANKLE1, ANKS6, ANXA5, APOBEC3B, ARHGAP24, ARSA, ATP6V1E2, B3GALNT1, B4GALT1, BBS2, BIN1, BLK, BORCS7, BTN3A2, C20orf204, CACNB3, CARMIL1, CBLN3, CCDC126, CCDC134, CD151, CDC16, CDK10, CENPK, CEP19, CEP89, CHI3L2, CHPT1, CHURC1, CLHC1, COA1, CPNE1, CRYZ, CSTB, CTH, CTNNAL1, CYBRD1, CYP4V2, DAP, DCAF4, DDX59, DELE1, DENND2D, DGKQ, DHRS1, DHX32, DHX58, DNAAF19, DNAJC15, DNAJC21, DPYSL4, DTD1, EAF2, ECHDC3, EIF2AK1, EIF2B2, ENTPD1, EPHX2, ERAP1, ERAP2, F13A1, FAHD1, FAM167A, FAM53A, FCRLA, FGFRL1, FHL3, FN3KRP, FOXRED1, FTSJ3, FUT4, GAA, GALC, GALNT10, GATB, GCAT, GDPD5, GIMAP8, GJC1, GNA12, GPR108, GPR63, GSDME, GSKIP, GSTM1, GSTM4, HABP4, HAGH, HEATR6, HERC1, HIBADH, HIGD2A, HMSD, HSBP1L1, HSD17B12, IFITM2, IGFLR1, IL12A, IL19, IL32, INSL3, ITPA, KDELR2, KIF16B, KLF11, KLK1, LDHC, LEKR1, LHPP, LRRC61, LY86, MAN2B2, MCM8, MCOLN2, MDGA1, METTL18, METTL27, MFSD6, MFSD6L, MGME1, MGMT, MINDY4, MMUT, MRI1, MRPL14, MRPL19, MXRA7, NAAA, NACC2, NDUFB1, NDUFS5, NELFCD, NIPAL2, NME6, NMNAT3, NMRK1, NNT, NQO2, NR2F6, NT5C3B, NT5DC2, NT5E, NTAQ1, NTPCR, NUDT2, OGDHL, ORMDL3, OXTR, PACSIN2, PALD1, PARD6G, PARP15, PAX8, PCYOX1L, PEX6, PGM1, PHYH, PIGN, PIP5K1C, PKHD1L1, PKN3, PLA2G4C, PLCB2, PLGRKT, PM20D2, PNP, POFUT3, POGLUT1, POLE4, POLR1D, POLR1E, PPIL3, PPP4R1, PRKAR1B, PRMT7, PRPF6, QDPR, QSOX1, RAB20, RAB31, RAD51C, RALB, RASGRP1, RBM43, RBMS2, RIBC2, RMI2, S100A13, S1PR4, SAMD10, SEL1L3, SERPINB1, SERPINB10, SETD9, SFXN2, SH3RF3, SIRAL2, SLAMF7, SLC16A9, SLC18B1, SLC1A4, SLC25A16, SLC27A5, SLC35A1, SLC39A11, SLC7A7, SLFN5, SMIM19, SMIM8, SNRNP25, SOD2, SPRYD4, SPTLC2, ST7L, STARD5, STIM2, SUMF1, SURF1, SWAP70, SYNGR1, SYNGR3, TAF1B, TAPBPL, TEF, TFB1M, TIMM10, TLE6, TLR1, TMEM106A, TMOD1, TMTC4, TRAPPC4, TRIM4, TRIM47, TRIM66, TRIT1, TSGA10, TSPAN10, TSTD1, TTC12, TTC32, TTC39B, TUBB6, TYW2, UBQLNL, UGT2B17, ULK4, UROS, UVSSA, VAMP5, VLDLR, VPS28, VSIR, WDR18, WDR97, WDSUB1, WRNIP1, XRRA1, YBEY, YEATS4, ZC2HC1A, ZFAND2A, ZFYVE19, ZNF132, ZNF215, ZNF232, ZNF239, ZNF266, ZNF320, ZNF79, ZNF83, ZNF880, ZNHIT6, ZSWIM4
Column: 41467_2019_13762_MOESM4_ESM.xlsx-Supplementary_Data_1-Unnamed_1
Caption: in this analysis corresponds to a unique set of cis-genotypes we explored, using the LBC**1**  Supplementary Data 1

Genes (66): ACCS, ADAM15, AEBP1, ANKLE1, ARHGAP24, ARSA, C11orf21, C1orf167, C20orf204, CARMIL1, CCDC126, CD151, CHI3L2, CHURC1, CSTB, CYP4V2, DNAAF19, DPYSL4, ERAP2, F13A1, FAM167A, FAM53A, FUT4, GALC, GNA12, GSTM1, IL19, INSL3, LDHC, LIAT1, MDGA1, METTL27, MXRA7, NME6, NMNAT3, NR2F6, NUDT2, OGDHL, OXTR, PARD6G, PEX6, PKHD1L1, PRKAR1B, PRPF6, RBMS2, SERPINB10, SH3RF3, SIRAL2, SLFN5, SPRYD4, SYNGR1, SYNGR3, TEF, TIMM10, TLE6, TRIM47, TRIT1, TYW2, UGT2B17, ULK4, VLDLR, VSIR, WDR97, ZC2HC1A, ZNF266, ZNF320
Column: 41467_2019_13762_MOESM11_ESM.xlsx-Supplementary_Data_8-Significance_of_gene-gene_interactions_when_considering_only_cis-regulatory_variants_of_both_genes; 41467_2019_13762_MOESM10_ESM.xlsx-Supplementary_Data_7-Correlation_of_gene_co-expression_between_GEUVADIS_and_LBC1936_datasets
Caption: this we fitted interactions between the predicted expression of both genes. From this analysis 2**8**  Supplementary Data 8

Paper: PMC6969137 (part 4 of 11)
